Paper: PMC11928449
Gene lists read by software from the paper's tables and supplementary files (Rummagene). Names were converted to human gene symbols, whatever the organism studied; row order is not kept.

Column: 41598_2025_94978_MOESM1_ESM.xlsx-Sheet1-Unnamed_0; 41598_2025_94978_MOESM1_ESM.xlsx-Sheet2-Unnamed_0
Genes (20): TEK, GADD45GIP1, MIF, TRAPPC5, RASSF8, RASSF9, HAGH, KRTCAP2, ZNF649, ACBD5, RASSF6, MRPL23, DRAP1, RASSF3, NYNRIN, DENND5A, STAM2, ATP8B1, ADD3, METTL26
